Paper: PMC10823634
Gene lists read by software from the paper's tables and supplementary files (Rummagene). Names were converted to human gene symbols, whatever the organism studied; row order is not kept.

Column: 13018_2024_Article_4578.nxml-Table_2-Location
Genes (8): DEFA1 APOC2 DEFA3 LTF COMP DNASE2B CHIT1 HP

Column: 13018_2024_Article_4578.nxml-Table_4-Bone_tissue
Genes (15): PCDHB2 PPIC CLDN1 THBS2 APLN HOXC10 SIX4 NTN1 PPP1R3C DIXDC1 ACE KLHL30 CCDC3 ANTXR1 KIAA0930

Column: 13018_2024_Article_4578.nxml-Table_5-Pathway
Genes (7): TGFB3 PRKCB DIXDC1 WNT9A FSTL1 FRAT2 SFRP4
